Paper: PMC4259441
Source: Rummagene, which extracts columns of genes from supplementary tables. Genes are given as human symbols even where the study used another organism, and not in the table's order.

Column: oncotarget-05-9838.nxml--Symbol; oncotarget-05-9838.pdf-3-Symbol
Caption: MPT0G013 treatments in endothelial cells. Supplemental Figure 1 shows clustering analyses of gene expression **2**  Angiogenic-related genes down-regulated and up-regulated by MPT0G013 in endothelial cellsANGPT2FGF16PLAURPGFFGF2PLAUFLT1METANGPT1TGFBR2CLUTIMP3IGFBP3
Genes (13): MET CLU ANGPT2 FGF2 PLAU PGF TGFBR2 PLAUR TIMP3 FGF16 ANGPT1 FLT1 IGFBP3
